Paper: PMC5798519
Gene lists read by software from the paper's tables and supplementary files (Rummagene). Names were converted to human gene symbols, whatever the organism studied; row order is not kept.

Column: blc-4-blc170144-s001.xlsx-Afatinib-Unnamed_1
Caption: these criteria, we identified 38 genes expressed at higher levels in afatinib sensitive cells (**Table S1**)  Supplementary Tables  Click here for additional data file
Genes (38): OR2W3, TENM2, COL17A1, HS3ST3A1, TCHH, ZNF595, MAT1A, CHST2, JAM3, MAGEA4, ZSCAN31, NFASC, FBXW7, TRIM58, SPANXA1, POLR2J3, BCL2L2-PABPN1, RYR2, ALOXE3, ADGRE1, AHNAK2, SPANXA2, GJA1, CD33, JPH3, BMP7, CES1, CHD5, MAPKBP1, PTN, PSORS1C1, TP53TG3, CUX1, TP53TG3C, HAPLN1, WDR47, SBSN, GPNMB

Column: blc-4-blc170144-s001.xlsx-Dacomitinib-Unnamed_1
Caption: these criteria, we identified 38 genes expressed at higher levels in afatinib sensitive cells (**Table S1**)  Supplementary Tables  Click here for additional data file
Genes (158): SYT7, PPL, PPP1R1B, LNX1, BARX2, CXADR, ANK3, IGFBP3, MYLIP, UPK3B, MUC4, STK31, LGI4, CEACAM1, FXYD3, TGM1, TCHH, IGSF9, IFITM10, ATG9B, ST6GALNAC1, FGF19, SIK1, CAPNS2, DLX3, ST6GALNAC2, CLCN1, GRHL1, TNS4, GJB4, KLK10, JMJD7-PLA2G4B, RASA4, PTAFR, ARC, BCL11B, EFNB1, PLA2G4E, KCNJ15, HCAR3, TRPV6, ADGRF1, PKP1, JUP, THEM5, CDH23, PLLP, TFF2, CLDN4, ZNF385C, PACSIN1, TMEM125, ZNF814, KRT13, TMPRSS13, VWA2, PLA2G2F, LCN2, SNCG, KLF5, TMPRSS4, KIAA1671, CLCA4, IL17RE, HES2, IGFL1, CSTA, SIDT1, MROH6, CLDN7, TNNT3, AQP3, FOS, MUC2, BLNK, TRIM2, SLC6A11, SOX15, PLCH2, PLA2G4B, NPIPB15, KRT15, TMC4, CST6, BANK1, MXD1, CAGE1, ZSCAN5A, CHD5, RNF39, SCNN1A, CBFA2T3, DUOX1, LGALS9, SDCBP2, NYNRIN, MYH14, IVL, NOS3, PSCA, FGFR3, DTX4, FUT3, TPRG1, EPHB6, DHRS9, PLIN4, CNTNAP2, CASZ1, PLA2G2A, EFS, ESPN, SLC45A4, CDX2, STX19, RBBP8NL, NIPAL4, BAG1, CDC42EP5, ATP2C2, DAPP1, RNASE7, RHOV, ANO1, LRG1, ID4, HPGD, COX6B2, TMEM45B, RAPGEFL1, IKZF2, DEFB1, SACK1F, KLC3, DUOXA1, PALM3, ANKRD65, FOSB, ALPL, ALDH1L1, ACE2, CPAMD8, KLF3, AGR2, S100A14, UNC5B, CYP4F12, PRSS8, ABCG1, B3GNT8, PROM2, BCAS1, SLC15A2, ILDR1, CRACDL, JPH4, EPPK1, DOK7
